Paper: PMC10131486
Source: Rummagene, which extracts columns of genes from supplementary tables. Genes are given as human symbols even where the study used another organism, and not in the table's order.

Column: 13148_2023_1470_MOESM5_ESM.docx-0-Gene_in_proximity; 13148_2023_1470_MOESM5_ESM.docx-1-Gene_in_proximity; 13148_2023_1470_MOESM5_ESM.docx-2-Gene_in_proximity; 13148_2023_Article_1470.nxml--Gene_in_proximity
Caption: In the analysis of household income (> $**5**)  Additional file 5. Supplemental Table S1. CpG loci exhibit significant association between family income and breast tumor DNA methylation. Linear regression was performed using limma to test associations between DNA methylation levels at each CpG site and family income levels (2- or 5-levels), adjusted for age at diagnosis (continuous values), race (Black vs. White), recruitment sites, and tumor estrogen receptor (ER) status (positive vs. negative). Supplemental Table S2. Associations between family income and methylation levels at significant CpG sites by race. Linear regression was performed using limma to test associations between DNA methylation levels at each CpG site and family income levels (2-levels) in Black and White subgroups separately, adjusted for age at diagnosis (continuous values), recruitment sites, and tumor estrogen receptor (ER) status (positive vs. negative). Supplemental Table S3. Associations between family income and methylation levels at significant CpG sites by tumor estrogen receptor status. Linear regression was performed using limma to test associations between DNA methylation levels at each CpG site and family income levels family income levels (2-levels) in estrogen receptor (ER) status (positive and negative) subgroups separately, adjusted for age at diagnosis (continuous values), recruitment sites, and race (Black vs. White)
Genes (20): HS6ST2 SELENBP1 WDR90 GOLGB1 BUB1B CEP70 NEK2 AFTPH SPATA6 NOL9 NNT ELOC BZW2 NFAT5 GPR37 LYRM7 ACAD10 BABAM1 SMARCAD1 RBM47
